Source: Rummagene, which extracts columns of genes from supplementary tables. Genes are given as human symbols even where the study used another organism, and not in the table's order.

Genes (6): PHB2, ARSD, PLXNA2, BEST1, DSC3, SRF
Column: 41598_2023_Article_27479.nxml--Abbreviation
Caption: standard is marked by medical professional physicians. The resolution of each 3D data is \documentclass[**1**]  Abbreviation notesOCTSRFPEDREADSCHD95ASDDSDABARB

Paper: PMC9822971
